Source: Rummagene, which extracts columns of genes from supplementary tables. Genes are given as human symbols even where the study used another organism, and not in the table's order.

Genes (13): CANX CAPZB CYB5R1 EXOSC4 HLA-DRA ITGA4 MPO MYH9 MYL6 NDST2 PSMA2 THBS1 TMEM109
Column: 41598_2025_Article_17845.nxml-Table_1-Gene

Paper: PMC12402452
